Paper: PMC7170233
Source: Rummagene, which extracts columns of genes from supplementary tables. Genes are given as human symbols even where the study used another organism, and not in the table's order.

Column: pone.0231735.s007.docx-1-ID
Caption: The remaining 57 studies are labelled as studies by “other bibliometric experts” (S6 and **S7**)  Evaluation studies of funding instruments by other bibliometric experts 2005–2019.(DOCX)  Click here for additional data file
Genes (5): BAG6 C6orf47 CLIC1 GPANK1 MSH5

Column: pone.0231735.s006.docx-1-ID
Caption: some dimensions. The remaining 57 studies are labelled as studies by “other bibliometric experts” (**S6**)  Evaluation studies of research organizations by other bibliometric experts 2005–2019.(DOCX)  Click here for additional data file
Genes (8): ATP5PF F10 F11 F12 F5 F7 F8 F9
